Paper: PMC4462368
Source: Rummagene, which extracts columns of genes from supplementary tables. Genes are given as human symbols even where the study used another organism, and not in the table's order.

Column: cas0105-1457-sd3.docx-0-Splicing_factor
Caption: SRSF2, U2AF1, ZRSR2, SF3A1, HNRNPR, MATR3, and ZFR in MDS and AML diagnostic samples (**Table S3**)  Table S3. Absence of hypermethylation at the promoter of splicing factor genes in myelodysplastic syndrome and acute myeloid leukemia samples from the Australasian Leukemia and Lymphoma Group Tissue Bank
Genes (9): YBX3 SF3A1 SRSF2 U2AF1 ZFR MATR3 HNRNPR SF3B1 ZRSR2
